Paper: PMC11834997
Source: Rummagene, which extracts columns of genes from supplementary tables. Genes are given as human symbols even where the study used another organism, and not in the table's order.

Column: EO-24-0072.nxml-Table_1-Symbol
Genes (16): PAX8 DIO1 GLIS3 TPO TG THRB SLC5A8 TSHR SLC16A2 THRA DIO2 SLC26A4 NKX2-1 SLC26A7 IYD FOXE1

Column: EO-24-0072.nxml-Table_2-Gene
Genes (18): GLIS3 PAX8 TG SLC26A7 NKX2-1 FOXE1 THRB TSHR SLC26A4 SLC5A8 DIO2 DIO1 SLC16A2 DUOX1 THRA IYD TPO DUOX2
